Source: Rummagene, which extracts columns of genes from supplementary tables. Genes are given as human symbols even where the study used another organism, and not in the table's order.

Genes (534): P2RY2, PNN, DNASE2, NPC1, CCL21, SELP, ENG, ART4, TXNRD1, IL1RN, CAV1, CASP1, TYROBP, POFUT1, MUC1, VWF, RPL23, MX2, FGFR2, MBL2, IL12B, CTSD, PMVK, LBP, AQP1, ROCK2, H3-3A, RHBG, UPK3A, AMBP, PBRM1, IL12A, SDHB, CPT1B, PECAM1, NGB, PLAU, PLAT, GLTP, DPYD, MAOA, FABP2, CLIC1, NFKBIA, MYC, SCNN1A, FABP4, CD4, CD247, COX5B, IGF1R, LPL, PMEL, PRM1, PRM2, PPARG, ACACA, CACNA2D1, MYF6, CNN2, KNG1, CDH5, LIF, ELANE, FCGRT, CXCR6, DIO1, C1S, HP, LEPR, MC4R, HYAL1, ANXA1, CAMK2D, GLUL, HMGCS2, FDX1, GCM1, SFTPD, FOXP3, COL10A1, CTSK, CHRM1, MAOB, PPARD, CYP11A1, ALOX15, FASN, FMOD, SOCS3, IFNG, ATP1A1, OSTF1, UCP2, IGFBP5, LIPE, CCR9, F5, DNASE1, MITF, PTGDS, ADAP1, SPP2, FHL3, KIT, CSN3, PSME2, CD86, PTGFR, IL17A, LYVE1, SOD2, RBP4, MMP1, TUFT1, C1QA, PRKACA, HSD11B2, KLK1, AGRP, NPPA, GNAI2, UCHL1, KCNB2, INHA, CRHR1, CHCHD3, IRAK1, APOC3, DNMT1, FGL2, PIGR, FGF2, SLC2A2, TNNC2, MLN, SOD1, COL1A1, C2, DCN, IFNB1, PTHLH, PREP, SLC8A1, COL2A1, ATP5MG, FTH1, CSN2, ADRB3, CCN2, HPD, PRKCB, RPL7, MYL1, GCG, TF, ANXA2, SULT1E1, CAPNS1, JUP, FGG, MDH2, LHCGR, TIMP1, RARA, CEBPA, TNFRSF1A, FSHR, AMY2B, OCLN, CD3G, MTHFR, ALCAM, NPY2R, SLC5A1, IL1A, SCG2, THOP1, EEF1G, ATP6V1H, CGA, CAPN2, UPK2, CYP1A1, UGP2, STAR, ATP2B1, EDN1, PGRMC1, EGFR, PC, S100G, IL12RB2, SLC2A1, STAT5B, ADAM2, ACR, MB, FTL, ALB, ITGA2, PCK2, IGFBP3, GUCY1B1, SULT1A1, MMP7, CYP51A1, CD8A, APOA1, CAMK2G, PPP3CA, LAMTOR5, MGP, GFPT1, FSHB, CHGB, AVPR2, AURKB, GPI, GHR, PSMA4, SUCLG1, ZFX, UCP3, SELE, RENBP, UPK1A, NECTIN1, RAN, BPIFA1, HYAL2, ST3GAL1, INHBA, CASP3, PRKCA, CXCR4, HADHA, DBI, OXTR, ACO2, ADRB1, IL18, APP, PLK1, ADRB2, ITPR1, INHBB, VCL, GUCY2C, SLC9A1, BCL2L1, PGLYRP1, MYD88, OPTC, IGF1, C4BPA, IL16, CD40, ITM2B, COMP, IL10RB, LDLR, IL2, CD3D, RACK1, TMOD3, HSPE1, FAU, EIF4G1, DSTN, IL2RG, OPN1SW, UBC, PSME1, ZP3, C7, EPO, HAS3, HSD17B4, CAST, HCRTR1, CD34, GAL, TTR, APOB, S100A11, RPS12, EPOR, ARPP19, IRF3, ACADS, ECE1, CTLA4, GFAP, IL4, TXK, OAS1, LGALS4, IL4R, FBN1, BGN, CALM1, CCR5, SAG, MIF, AVP, MYH7, TXN, VDAC2, PGR, GALM, IL6, IGFALS, AHCY, B2M, TPM2, MED27, AMELX, BHMT, FUT8, RPL29, SLC25A6, PLD2, TBXAS1, F9, PTGS1, CAPN3, EDNRA, IL21, MYOD1, ENPEP, PRKAG1, DMP1, SST, IFNAR1, BID, CD2, CHRNA1, SPP1, BMP15, ARR3, VDAC3, PRL, IGF2, QPCT, GGTA1, RETN, TAC3, KCNE1, NPC2, C1R, ART5, MX1, CXCL2, MSTN, GOT2, KPNA2, CYP2E1, ABAT, TNP2, GATA4, MMP3, VNN1, CREB1, RGS16, GPX1, SLC1A1, CBR1, C3, CDKN2B, RPL12, EGF, MMUT, GNAI1, CD9, PRLR, TNF, OTC, PKIG, HYAL3, CRISP1, DAD1, TYR, CCNB1, PRF1, CS, KDM5C, EPCAM, PPP2R2B, IGFBP1, TSHR, GLRB, COL4A3, SERPINA7, HPRT1, F2, CSF2, HMOX1, CCR7, CACNB4, LHX3, TNNT1, PTPRC, BIRC5, MMP20, FN1, COX7A1, FABP7, CAPN1, MC2R, VCAN, RNF114, ESR1, PROC, ART3, ACVR2B, FST, GNRHR, GPRC5B, HMGB2, BGLAP, APCS, FABP1, DDC, CCR1, VDAC1, NPPC, TLR2, FCER1G, MBP, MGST1, RPS3A, PTH, ACVR2A, RHO, CCL3L1, FUT1, TNNT3, RPLP1, PLA2G1B, MTR, PLTP, AGER, CHGA, EEF1A1, PPP2CA, ENSA, CLU, HMBS, ANPEP, LALBA, F12, MFGE8, ZP2, VTN, PROP1, TLR4, RPS29, ATP5ME, ABCB1, GPX4, RPS18, CTSH, FADD, AMBN, TFG, ACE, FATE1, IL15, SLC4A4, BAX, VCAM1, CD3E, AIF1, CD69, RPS28, IBSP, HCRT, OVGP1, NOS3, SCD, B3GAT3, PNOC, ST6GALNAC2, TGFB1, PAFAH1B1, APOE, HTR1B, AHR, GPX3, CKM, POLR2I, POMC, ARNT, RDX, PPY, APTX, TREM1, C1QB, IDH2, PDYN, TSPO, ETFB, PPARA, KCNMA1, IRF1, PEMT, ADM, HIF1A, TRAF6, IMPA1, PRKACB, PTGR1, PRDX5, GDF9, ITGAV, NPL, SCARB1, MYOC, IL2RA, LHB, CD55, GSTA2, SCP2, TMPRSS15, CYB5A, TRPC3, IL1B, TLR9, DLST, CD40LG, GHRHR, CARTPT, GDI2
Column: oncotarget-08-54416-s002.xls-GSE47139-common-Gene; oncotarget-08-54416-s002.xls-XY-common-Gene; oncotarget-08-54416-s003.xls-xy-color-gene-AGC1
Caption: data with Limma package. Expression data, before and after normalization can be found in **Supplementary Table 1**

Genes (66): FGF2, CHRNA1, MMP20, FHL3, MYOC, IL4, PNN, DCN, SELP, LALBA, SCG2, PTPRC, PRDX5, HP, CD2, RPL29, HPD, PLAU, SULT1A1, CEBPA, APCS, CD4, PAFAH1B1, INHA, HPRT1, PTGFR, EEF1A1, CACNB4, ACACA, FAU, MAOA, GPI, TUFT1, IFNAR1, GPX4, CLIC1, OPTC, PPARG, FGFR2, PIGR, PLA2G1B, STAR, LDLR, NPPC, FATE1, CCL21, CD34, NGB, TXN, GUCY2C, PPP2R2B, INHBB, SULT1E1, EPOR, PECAM1, SCD, CD86, OVGP1, HMGB2, CSN3, F9, PRM1, CKM, FABP7, RGS16, CDKN2B
Column: oncotarget-08-54416-s007.xls-cor-Gene; oncotarget-08-54416-s006.xls-1-Gene
Caption: dual featured genes were included into further analysis (gene list can be found in **Supplementary Table 6**)

Genes (533): RHO, KPNA2, PIGR, TXK, FDX1, PTGS1, HAS3, UPK2, PLAT, TNNT3, ATP5ME, PRDX5, UCHL1, GSTA2, MTR, IL2, ADRB1, PBRM1, ST6GALNAC2, CHRM1, INHBB, FTL, ABAT, PTHLH, CCR9, CCL21, IGFBP5, IGF1R, MAOA, FN1, MGST1, GFAP, PGRMC1, IMPA1, IL4R, PRLR, S100A11, HMGCS2, DNASE1, THOP1, DCN, FUT1, ADM, MTHFR, SLC4A4, ADRB2, PREP, TREM1, IGF2, F9, LDLR, DNMT1, TLR4, MYD88, AURKB, LHB, FCGRT, KLK1, CYB5A, INHA, TNF, FTH1, GATA4, MMP7, BMP15, PEMT, GNAI1, ALB, GHRHR, CSF2, MMP1, TMOD3, RHBG, CACNA2D1, EDNRA, CXCR4, CTLA4, HPD, PECAM1, APOA1, NGB, MYOD1, CCR1, CCNB1, MLN, GDF9, CD34, PPY, CPT1B, EEF1A1, GAL, RPS28, PROP1, ESR1, C1QB, UCP3, BIRC5, PPP3CA, GNAI2, CAV1, DBI, IL1RN, ACO2, IL12B, TBXAS1, CHGB, CHRNA1, PLA2G1B, FCER1G, ADAM2, HSD17B4, MBP, APP, AGRP, MYF6, TXNRD1, FAU, GPX3, LGALS4, RPL7, RPL23, CTSH, ENSA, RPS12, PRKACB, SPP1, GALM, ARPP19, OTC, DDC, MITF, TLR2, IRF3, CD2, CNN2, RACK1, FGFR2, IGFALS, PTGFR, CLU, TXN, CAMK2G, TRPC3, IL21, PLTP, ANXA1, DSTN, GCM1, CAMK2D, RPL29, RPS3A, GLUL, CHCHD3, VDAC1, AQP1, HADHA, IDH2, FABP1, ABCB1, BGLAP, EPCAM, GHR, PNOC, CTSK, CAPN1, SPP2, IL2RA, HSD11B2, SULT1E1, CSN3, ACVR2A, HYAL2, IL1B, CREB1, HSPE1, LEPR, UCP2, PGLYRP1, AVPR2, TNP2, RDX, H3-3A, B2M, IRAK1, IFNAR1, AMBN, STAR, SELP, AHR, FST, EPO, VCL, CALM1, MC4R, ETFB, COL10A1, NPL, IFNB1, MMUT, FGF2, TRAF6, CKM, PRL, CSN2, TNFRSF1A, CBR1, SCG2, CD69, GPI, HMGB2, CD40, SAG, SCD, CCR5, CS, IL17A, CAPN3, KNG1, KCNMA1, POLR2I, VCAN, FABP4, SST, GLRB, BHMT, ADRB3, IL12RB2, ROCK2, RBP4, GDI2, LHX3, TYROBP, FOXP3, EEF1G, OCLN, HMOX1, SLC8A1, TNNC2, IFNG, IL12A, APTX, CGA, POFUT1, FSHR, IGFBP1, PLD2, DPYD, FSHB, FBN1, FHL3, MYH7, CAPN2, VTN, PLK1, SDHB, PTPRC, NPPA, HMBS, COL1A1, PRKACA, APOC3, NOS3, HPRT1, MSTN, PPP2R2B, CAPNS1, PSMA4, PTGR1, PRM2, IGF1, ENG, GPX4, NPC2, FMOD, COX5B, MX1, ITPR1, IL18, MAOB, LHCGR, SOCS3, DMP1, TSHR, P2RY2, CYP1A1, S100G, TLR9, UBC, CD3E, GNRHR, UPK3A, LPL, DAD1, TFG, RENBP, PSME1, ANXA2, ATP2B1, PCK2, LALBA, CASP3, GOT2, SLC2A2, MC2R, SCP2, NPY2R, TIMP1, SULT1A1, SOD1, GFPT1, IL15, APOE, KIT, MYOC, CDH5, FGG, PNN, HYAL1, CXCR6, POMC, CD3G, STAT5B, ACR, AGER, OVGP1, APCS, IL6, ATP5MG, COL4A3, EIF4G1, OAS1, AMELX, NFKBIA, OSTF1, LIF, APOB, BAX, PPARA, KCNB2, TMPRSS15, EPOR, CACNB4, LBP, PRKAG1, FASN, AMBP, IL1A, ZP2, ALCAM, ZFX, F12, CEBPA, CCR7, SERPINA7, COX7A1, CYP11A1, CD8A, CD3D, IBSP, CD55, SUCLG1, CLIC1, TPM2, C1R, C1S, F2, CD4, MYC, C4BPA, AHCY, HP, LAMTOR5, DLST, ARR3, PRM1, RPS29, COL2A1, VDAC3, HCRT, GGTA1, GPRC5B, C1QA, SCNN1A, ECE1, MX2, SLC2A1, CRISP1, TF, ITM2B, EGFR, GUCY1B1, CD247, ACACA, NPPC, SLC9A1, ELANE, FGL2, PPARD, IRF1, MYL1, PROC, COMP, ITGAV, ACVR2B, TUFT1, PAFAH1B1, RNF114, OPN1SW, SFTPD, IL2RG, FATE1, NECTIN1, PRF1, RPLP1, FADD, CCL3L1, RPL12, ACE, ALOX15, CARTPT, ADAP1, C3, ANPEP, B3GAT3, MMP20, IGFBP3, PSME2, PMVK, ATP1A1, PPP2CA, SLC1A1, VCAM1, CDKN2B, HCRTR1, PRKCB, GLTP, RAN, GUCY2C, KCNE1, OPTC, CASP1, INHBA, SOD2, ENPEP, ZP3, BPIFA1, CCN2, VDAC2, RPS18, CAST, NPC1, CXCL2, ART4, ARNT, MUC1, BCL2L1, HYAL3, MMP3, FABP7, C2, SCARB1, KDM5C, DIO1, SLC5A1, TNNT1, RETN, MFGE8, CD86, CD9, RARA, EGF, C7, UPK1A, IL16, TGFB1, ST3GAL1, OXTR, TTR, CYP51A1, VWF, TAC3, MED27, IL10RB, AIF1, MB, QPCT, PKIG, HIF1A, ART3, FABP2, TYR, F5, LYVE1, CYP2E1, PGR, BID, RGS16, VNN1, ACADS, LIPE, PDYN, MBL2, ATP6V1H, EDN1, MGP, PMEL, HTR1B, SLC25A6, IL4, DNASE2, CRHR1, UGP2, ART5, PRKCA, MIF, PPARG, GCG, PC, GPX1, CD40LG, PTH, PLAU, AVP, PTGDS, TSPO, FUT8, CHGA, MDH2, BGN, ITGA2, SELE, CTSD, JUP
Column: oncotarget-08-54416-s003.xls-GSE47139-color-gene-AMY2B
Caption: taurus and Sus scrofa expression data shared 555 homologous genes which were listed in **Supplementary Table 2**

Genes (162): CYB5A, MYOD1, BPIFA1, IL2RG, ITGA2, PROP1, SLC4A4, TXK, ADM, CDKN2B, LIF, VNN1, KLK1, CASP1, IL4R, VTN, PRM1, CYP51A1, FCGRT, ECE1, UGP2, AQP1, ZFX, CD3G, FTL, AHR, GNAI1, CLU, HMGCS2, CD40, CXCR4, DDC, OPN1SW, SULT1E1, CHCHD3, IBSP, ZP2, AMBP, RPL23, GOT2, ENG, NPPA, SLC1A1, CTSK, SPP1, SOD1, CRISP1, PGRMC1, GLTP, MYOC, TXN, BGN, PLTP, IL16, AGER, VCL, DNMT1, RARA, FABP1, RACK1, MYF6, NECTIN1, FADD, CHGB, HSPE1, NPC2, C1R, TNNT3, TNF, TSPO, ITGAV, GGTA1, CHRNA1, SLC2A2, TGFB1, OVGP1, FHL3, KCNE1, EPOR, FASN, MBP, HAS3, TLR4, HSD17B4, LHX3, FCER1G, INHBB, F9, RPS3A, GALM, CALM1, TYR, IGF2, RHBG, TREM1, LYVE1, HADHA, PMEL, HMGB2, PPARD, QPCT, ENPEP, COX5B, TF, CD4, INHBA, LALBA, CHGA, CD8A, CARTPT, DNASE1, PPP2CA, HP, CAMK2G, EEF1A1, STAR, SCP2, MYD88, CD3E, CSN3, GUCY2C, CTSH, BGLAP, ITM2B, CAPNS1, OXTR, POMC, TAC3, ACADS, UCHL1, IL17A, HPD, GDF9, UCP3, CD34, IL12RB2, SCG2, APP, PEMT, IL2RA, TFG, ANPEP, VCAM1, C2, EGFR, PRKCA, ALB, DLST, FABP7, KNG1, BHMT, PRKACB, OSTF1, F5, GLUL, APOA1, SLC25A6, SDHB, FGFR2, RPS18, EPO, IL21
Column: oncotarget-08-54416-s004.xls-1-Gene
Caption: and their corresponding colors of Bos taurus and Sus scrofa can be found in **Supplementary Table 3**

Paper: PMC5589591
